Paper: PMC12580483
Gene lists read by software from the paper's tables and supplementary files (Rummagene). Names were converted to human gene symbols, whatever the organism studied; row order is not kept.

Column: CGE-108-731.nxml-TABLE_2-Gene_name
Genes (49): POLDIP3 TCF20 ATP5MGL PNPLA3 SERHL2 SNU13 TOB2 PARVB PHF5A PNPLA5 MCAT SMDT1 POLR3H NFAM1 A4GALT CYB5R3 SHISA8 PACSIN2 PHETA2 SEPTIN3 CENPM DESI1 NAGA CCDC134 XRCC6 CYP2D6 TNFRSF13C TSPO ARFGAP3 PARVG EFCAB6 MPPED1 SHISAL1 ZC3H7B SAMM50 SCUBE1 TTLL1 RRP7A WBP2NL ACO2 SULT4A1 PMM1 SREBF2 BIK CSDC2 NDUFA6 TTLL12 MEI1 TEF
